Paper: PMC12732465
Source: Rummagene, which extracts columns of genes from supplementary tables. Genes are given as human symbols even where the study used another organism, and not in the table's order.

Column: genes-16-01414.nxml-Table_1-Gene_Symbol
Genes (27): ACOT7, ALDH1A1, BAG3, CALM3, CBS, CCL2, CD44, CDKN1A, CKMT1B, CLIC1, CXCL8, EDN1, GLS, HSPA1A, HSPB1, IL1B, IL6, JUN, MCL1, NTS, PNP, PVALB, S100A8, S100A9, SERPINH1, TH, VCAM1
